Paper: PMC7810225
Source: Rummagene, which extracts columns of genes from supplementary tables. Genes are given as human symbols even where the study used another organism, and not in the table's order.

Column: aab-63-483.nxml--Annotation
Caption: Summary of the most interesting candidate genes within extreme signatures on chromosome 20EDN3NPEPL1GNASC20orf85VAPBTUBB1BMP7DDX27NCOA5ELMO2
Genes (10): VAPB, NCOA5, TUBB1, GNAS, EDN3, CIMIP1, DDX27, NPEPL1, BMP7, ELMO2
